Paper: PMC9682521
Gene lists read by software from the paper's tables and supplementary files (Rummagene). Names were converted to human gene symbols, whatever the organism studied; row order is not kept.

Column: tx2c00128.nxml--Unnamed_0
Caption: **Table 1**  Physicochemical Properties of Test Chemicals and Measured fu and CCell/CMedium Ratios after 6, 24, and 48 h Incubationatest chemicalCAFAPAPCOLTREWARGENBPAFLUMTFENKETTAM
Genes (7): DST KAT2B MCAT STIM1 TP63 TREH ZMYND10
